Source: Rummagene, which extracts columns of genes from supplementary tables. Genes are given as human symbols even where the study used another organism, and not in the table's order.

Genes (11): E2F2, CTCF, IRF1, NR2F2, CEBPA, AR, PITX1, BHLHE40, ETS1, MITF, TFAP2C
Column: cancers-14-01267.nxml--TERT
Caption: continued only with regulators, which were used in at least 20% of the models (**Table 2**)  MIPRIP analysis of the 12 identified prostate-specific TERT regulatorsPITX1ARMITFCTCFBHLHE40ETS1CEBPAE2F2NR2F2IRF1TFAP2C

Paper: PMC8909694
